Paper: PMC10978956 (part 2 of 2)
Source: Rummagene, which extracts columns of genes from supplementary tables. Genes are given as human symbols even where the study used another organism, and not in the table's order.

Column: 42003_2024_6090_MOESM4_ESM.xlsx-Module_9-ensembl_ID
Genes (819): PCNX1 HSF4 NCBP2 SPPL2B PPP1R12B TOPBP1 MLH3 RECQL KAT2A MED7 FUBP1 MSH5 IP6K2 ING5 NIPSNAP3B N4BP2L1 RUFY2 DELE1 ZNF326 TNPO2 FLVCR1 MAPK8IP3 LRP8 RIMKLB WDR35 ZNF891 SLC37A4 ANKRA2 PGGHG SLC25A27 HERC4 CCDC14 RGL2 NUFIP2 AMY2B KDM5D NT5C2 RSKR CCNL2 PABPC1L GCC2 CFLAR OGT S100PBP PIF1 MPV17 ZNF514 CEP78 DDR2 METTL17 ARHGEF11 TUT4 MITD1 ZBTB37 LIG4 PIGL RBM12B IDH1 OGA STAB1 EMC2 HNRNPDL ATG4C CHD5 ZNF559 GATAD1 ERAP2 NADSYN1 ZKSCAN8 TTLL3 CACNA1I INPP5B PXK EPM2AIP1 PHF6 SIRAL2 DDX55 SLC22A15 CAPN2 SS18L1 RBM5 RAPGEF3 LBHD1 SMN2 LAMA3 ZBTB1 FASTKD1 TUBGCP6 STXBP2 RPL36A PHF20L1 CENPC MAP10 OSBPL7 MRS2 PHF1 PLCB2 NFATC2IP GET4 ATXN7L3B PTBP2 ZNF224 ZNF783 RIPOR3 INTS6L TIA1 SRSF6 ZSCAN26 MSANTD2 CFH SLC25A37 MPP3 TBC1D31 STYK1 R3HDM2 TARBP1 NDUFAF7 RBMX PLEKHG4 CHTF18 NCF4 WDR6 KLC1 ALG6 SCRN2 ZNF66 MPIG6B ORMDL1 ANKMY1 TIGD1 SRP9 ITGA2B SUCNR1 RASSF1 NKTR FKBP11 SUN1 TRMT13 HP1BP3 RECQL4 DDX11 NEB ZNF302 PMS1 AMDHD2 TMEM161B CSNK2B SPG7 SECISBP2 REC8 STXBP3 P2RX1 WBP1 SPIN4 SAFB2 ZMIZ2 WDR59 KLHL9 PUS7L TRIM52 ZNF621 ABCC5 SZT2 NUF2 MBD1 TAF1C MATCAP1 SHPRH MS4A4E PEX3 DYNLT5 DMPK MON2 DPH7 CDK10 UGGT2 CSAD ZNF587 IZUMO1 QTRT1 IVNS1ABP GMPPB ACCS TP53INP1 LIMD2 TMCO6 OCIAD1 RBMX2 CD80 CFAP251 SLC26A6 HMGN1 TRIM37 ZNF638 TASOR2 ZNF714 CEP95 AKAP10 TBC1D8B SLC25A29 PTH2R NUP42 NDOR1 STRIP2 CYP2R1 MIB2 SETD4 SLC60A2 TTC31 HSPA6 THOC2 PCID2 MYSM1 NUP85 GLI4 FOSB CEP295 CSNK1E MTHFSD LRRC45 CYP2E1 ILKAP ZBED5 ANKLE1 POLG2 SFI1 AKAP17A ZDHHC23 CD53 NDEL1 HAUS5 SAPCD1 PARP12 ZNF780B PRPF40B ATG16L2 COL11A2 RSRP1 CLK4 SRSF10 CENPT TTF2 P2RY1 FLACC1 SREK1 CLASRP KCNMB3 C5orf24 IFI44 SENP7 PDCD6 NPHP3 RELL2 NABP1 FHIP2B METTL3 ZNF107 PTK2B STARD4 CTTN STX2 PKN2 ODR4 UBAP1L ZNF528 HOOK1 CACNG8 RPAIN ZNF841 PRPF38B PGBD4 NPIPA1 ERV3-1 RBM6 ELMOD3 BAZ2B DHRS1 HNRNPH1 IQGAP3 PRPF39 ODF2L ANGEL2 USP9Y TPM2 KATNBL1 SF3B1 MYH15 ANKDD1B EML2 SLC20A1 TRAF3IP3 TTC14 DENND3 ZBTB26 TRPM7 LAT NPDC1 ITGAV RBM3 TJAP1 KCND1 XRCC2 ATXN7L2 ARFGAP1 LIF ZNF706 TMEM167A ZDBF2 TRMT1 ELP2 LUC7L3 TPCN1 PPWD1 SRSF7 PNPT1 ZNF195 TRAF5 HYCC1 PNN DPM1 CCDC125 ANKRD26 CCDC57 CEP152 TRIM66 FAM219B ZNF439 DCUN1D2 ASAP2 DICER1 DMAC2L LTB4R HECTD4 CENPU PIEZO1 ENTPD4 HDC GPATCH2L ANKRD10 THOC1 TRA2A TMEM267 HOXA9 PABPN1 CCDC78 DPY19L4 ARHGEF6 IL1RAP MICALL2 HGS MYO15B ITPRID2 INPPL1 ABCD4 TCEA2 UTY CMYA5 DDX3Y ABCC10 DNAJC2 SRSF3 DCUN1D4 ZNF76 TCERG1 ADGRE2 PIGG ITGB3BP SETDB2 PPP2R3B COG3 DBF4B VWDE NRBP2 NR2C1 ENOSF1 PAN2 EIF4A1 SYNE4 ZGPAT MIGA2 JRKL DDHD1 PHKA2 DHPS POLE2 NEIL1 LTO1 PCMTD1 PFN2 CAPN10 ATG4B VAMP1 WDFY2 CD46 HMBOX1 SRSF2 RNF19A EZH1 TSPYL4 KYAT3 UBE2G2 TENM1 TPCN2 DRAM2 ANAPC5 SYNGAP1 APAF1 MROH6 MBTD1 CFAP70 CLK2 CEP192 AIG1 ZNF431 RGS18 ATG2B TATDN1 CYTH2 FUS COPS5 TERT ANKRD36C FKBP10 DYNC1LI2 SPG11 TAF7 ZNF266 MAN2C1 FUT9 TRDN CALCOCO1 TLCD5 RESF1 UNKL IL18BP BBS10 CDK5RAP3 STC2 CPNE1 GNRH1 CCNL1 SPSB2 ZFC3H1 STK36 PLPP5 CFAP161 PGS1 ICE2 SEC31B EREG CLCN7 GALT CCDC18 WSB1 HNRNPA2B1 MZF1 ECHDC2 PAXBP1 CEP126 YJEFN3 TIMM10B PRAME LUC7L MRNIP ZNF248 ZNF354A STX1A VARS2 PHF10 EIF4A2 PKD2 SMG5 ZNF550 FNBP4 CENATAC RELT TRMT11 KLHL17 TEPSIN LRRC14 ZSCAN30 DIS3 IRF9 UCKL1 THBS3 RBL2 RNPC3 FCGR2B YJU2B RBM41 DPY19L2 TGOLN2 CUL9 ZNF331 RAD17 SYCP2 FAM199X TTC19 FYRD1 NAPB PURB WDR27 CSPP1 TAF1D MFSD8 DGKE RABGGTB DNAH1 MLLT6 ERVK3-1 GTPBP2 RECQL5 PAXX SNX5 SMG1 DAZAP1 ZDHHC6 SH3BP2 ARHGEF1 GCNA TRA2B VPS13A RHOT2 PRKAB2 ACAP3 ZNF589 SPIN3 LGALS9 ZC3H7A MAP4K3 TMEM50B RSAD1 GPALPP1 RANBP6 C9orf72 NUP107 LINS1 NBEAL2 MARS2 ARHGAP4 MAN2A2 ADM5 MRPS25 ZNF83 CRADD CENPK BTAF1 PCF11 LYST IKBKB EME1 GABBR1 ACADVL SLC12A9 FANCD2 KNTC1 TRIM3 ADAMTS14 GABRE AGER DNAAF9 FMNL2 DDX17 PEX1 TRPM4 PTAR1 FANCA CR1L FAM135A EIF2B5 RBM39 ARAP1 ZNF830 ZNF75A SLC7A11 DMTF1 ZNF354B PI15 SH2B1 FCHSD1 GSDMD PSMG4 TMEM63A CDC16 DNHD1 TRNT1 DMXL1 WDR5B ENGASE GPCPD1 RYR3 ZNF736 NPIPA5 MIIP GOLGA8B RNPS1 HAUS3 HPS4 ZNF692 PIDD1 ZNF529 FAN1 SNX15 MINK1 SGSM2 SMG9 CSTF3 GOLGA8A MDM4 STAT2 TUBG2 SH3YL1 LSM8 MPHOSPH8 PDE1B ADCY6 WDR75 OXLD1 ATM USP45 FANCL ANAPC2 NEK9 NAT9 U2AF2 ZNF558 DDIAS KIFC2 CRLS1 ZRANB2 BTBD8 DDX42 SYTL1 PRIMPOL SRSF11 GRIPAP1 ZNF26 TTC17 TRAPPC6B FAR1 ATF6B MUS81 ANKZF1 TYK2 RICTOR UPF3B PNISR CREBZF PYCR2 MAPK12 SPATA20 NFKBIZ FCSK EME2 C20orf96 USP48 ZNF471 HEMK1 CPNE7 SLC5A3 NTRK1 EML3 ZFTRAF1 DNASE1 SRSF5 AADAT ATG16L1 RNF216 LEPROT ZNF276 DNAJA4 ZNF226 PTCD3 GATD1 ERFE TOP3B POP5 PCED1A ACIN1 PIGM NFAT5 COA5 OTUD3 ABHD16A PKD1 WDR19 RCCD1 CLDN15 CIRBP MTX3 ZGRF1 SGO2 TBC1D10C FAM13B CEACAM19 SUPT7L CARD8 HOXB3 LONRF2 VEGFA SDR39U1 ZNF789 STRADA ICAM5 ZNF121 ARHGAP9 ZNF493 TUG1 SOS1 NXF3 KHDC4 VMP1 WDR62 TNFRSF25 GIGYF1 DIP2A MAT2A ORC6 OFD1 PARP6 CHMP1B ADAT2 UPF3A ZNF512B FGFR1OP2 DDX5 DLG4 SLC17A9 ITGAX EIF5 UNC13A DDX39B FOXRED1 CCDC61 TRMU MTBP REV1 ZFYVE27 PTPN2 TRMT2A RBM25 CLK1 AP1G2 ALG11 TMEM273 TMEM91 GSDMB SPOUT1 SNRNP70 MOSMO AP4B1 CIAO3 L3HYPDH ACYP1 POMT1 ABO L3MBTL1 NASP MNMIP1 DDX51 LYPLAL1 NUP62CL SMC6 AOC2 ALG13 FBXL8 ATXN3 TSEN15 TMEM259 PLXNB3 LSS POLI COL4A5 ZNF711 PHYKPL CERS5 ATR CCDC150 GEN1 SRP19 APBB3 SUGP2 PLAGL1 TUBE1 NAA40 CD33 NPR2 C5AR2 BTNL9 NBPF1 ANKRD36 ZFYVE21 DDX60L ZNF419 PRP4K LENG8 DOCK3 IFT80 ARGLU1 NBPF8 ENTR1 PARP15 WDR73 ZNF655 WDR90 HNRNPA3 CD69 ZNF257 TMEM165 RBM4 DCAF8 AVIL MRPL32 UBXN4 N4BP2L2 FBXL5 ZNF90 PHKG2 ENPP3

Column: 42003_2024_6090_MOESM4_ESM.xlsx-Module_9-Gene_Name
Genes (822): TAF1D ITGAX PURB PEX3 C5AR2 IVNS1ABP AKAP17A TMCO6 ALG11 TRAF5 TMEM50B WDR19 DYNC1LI2 DMXL1 STX1A HGS ZNF354A NUF2 LBHD1 P2RX1 SPIN3 FMNL2 ACIN1 CD80 NABP1 OCIAD1 PTPN2 ATXN7L3B KLHL17 CLK1 ZSCAN26 S100PBP FUS VWDE SAPCD1 ARAP1 PPP1R12B DIS3 PCED1A PKD2 RBM3 TATDN1 CACNG8 PRAME FGFR1OP2 TNPO2 SLC26A6 DNAJC2 NBPF1 LONRF2 TEPSIN BTBD8 UNKL CHMP1B SHPRH SUN1 SPG11 STX2 DPH7 FOSB GNRH1 MAP10 PRKAB2 HPS4 PKN2 RECQL4 NCF4 VMP1 SDR39U1 SETDB2 VARS2 TRAPPC6B PHKG2 ENTR1 MYH15 DLG4 ZNF783 RIPOR3 SUPT7L TBC1D10C ATXN3 TMEM91 GABRE SPPL2B N4BP2L2 KDM5D ZNF655 NUP85 RBMX2 SF3B1 NIPSNAP3B SCRN2 ELP2 SYNGAP1 TMEM273 CLCN7 MROH6 RBM12B UBAP1L CCNL1 SYNE4 ARHGEF6 GATAD1 RBL2 EME1 COA5 THOC2 CD46 MOSMO ORC6 IKBKB AVIL ZDBF2 CAPN10 ARHGEF11 DAZAP1 MSH5 GIGYF1 DDR2 LTB4R NR2C1 BAZ2B CARD8 USP48 SFI1 KCND1 INPP5B TSPYL4 REV1 DDX11 EME2 ZNF66 PHF1 SLC17A9 SLC22A15 TRMT11 MRNIP CSNK1E FKBP11 DCUN1D2 TMEM63A CTTN AMDHD2 PNPT1 MPP3 MICALL2 TARBP1 MINK1 CFH ZNF26 SGSM2 PRIMPOL ZRANB2 SEC31B TRDN ZNF493 CENPU ZKSCAN8 ANAPC2 PLEKHG4 GOLGA8A ZNF638 CACNA1I ACADVL FHIP2B TRA2B ZNF90 CYP2R1 DRAM2 GOLGA8B GLI4 DDX55 ELMOD3 RELL2 PMS1 DNAH1 SRSF11 UCKL1 HNRNPH1 CENPC LENG8 ZNF692 ZNF107 TUBG2 NPDC1 RSAD1 SH2B1 CLK4 SENP7 C5orf24 OXLD1 CLASRP CLDN15 FBXL8 CSNK2B PAN2 TRNT1 ANKRD10 PRP4K NAT9 SMG1 USP9Y PGBD4 TRMT2A OFD1 DICER1 ZNF439 HEMK1 DMAC2L NPR2 COL11A2 SRSF5 TIGD1 RBM6 ABCC10 DMTF1 PARP6 TLCD5 CD53 SAFB2 AP4B1 ZNF76 CCDC78 APBB3 PAXX CEACAM19 MDM4 SLC37A4 TRIM66 COG3 PTK2B TRPM7 CFLAR ARHGAP9 TIMM10B ATG2B ENTPD4 SMC6 NDEL1 TTF2 MAP4K3 TCERG1 PFN2 SETD4 UNC13A NRBP2 FAM13B GALT N4BP2L1 SECISBP2 RNF216 GSDMD VAMP1 DNAJA4 CD33 CEP126 GPATCH2L AADAT CEP78 SREK1 RELT PYCR2 ZNF891 MTHFSD PLAGL1 TUG1 SNX5 DOCK3 SLC5A3 MAPK8IP3 PRPF39 SMG5 STXBP3 MRPL32 MAPK12 TAF7 SLC12A9 METTL3 SNRNP70 ZNF276 ZNF195 MZF1 ZNF75A KATNBL1 MBD1 SYCP2 FCGR2B WDR73 LSS RHOT2 CSPP1 ZNF266 NDOR1 CEP152 HECTD4 NEK9 ANKMY1 ATG4C SLC60A2 ANKZF1 ARFGAP1 FLVCR1 RESF1 TMEM267 SZT2 AKAP10 WDR5B ANAPC5 ITGA2B PARP12 PEX1 FCGR2C TUBE1 MUS81 LAT CDK5RAP3 HOXB3 THOC1 FUT9 MNMIP1 NBEAL2 TMEM259 ICE2 CCDC18 TTC31 SPSB2 STRADA POLI CIAO3 TUT4 RAPGEF3 OGT DDX5 PHKA2 NASP RBMX CHTF18 NKTR PIGM CCDC150 MTBP PIDD1 ZDHHC6 NFKBIZ ZGRF1 RBM4 CCNL2 THBS3 DMPK XRCC2 KCNMB3 ZNF354B TRAF3IP3 PCID2 CENPK ANGEL2 STARD4 FKBP10 ZNF589 DDHD1 ERAP2 RICTOR SLC25A29 WDR90 PKD1 SRSF6 STYK1 CYP2E1 PTAR1 CAPN2 SRP9 HERC4 PDE1B SGO2 AP1G2 ZNF331 MTX3 FAR1 SPOUT1 STAB1 SPIN4 ZNF514 FAM135A DGKE ANKRA2 PAXBP1 RANBP6 ABCD4 MT-ND6 TMEM161B TMEM165 DBF4B ZNF471 PRPF40B ADGRE2 L3HYPDH RNPC3 ATXN7L2 HOXA9 TJAP1 YJU2B AIG1 SMN2 ATF6B TOPBP1 LYST FLACC1 LIG4 JRKL GEN1 ZNF559 MBTD1 MPHOSPH8 ADAT2 UPF3B CYTH2 TPCN1 TRMT13 POP5 RNPS1 MLH3 ACAP3 STAT2 EIF5 NADSYN1 POLE2 SLC7A11 MSANTD2 TRMU PHF20L1 LRRC14 PIGG ZFYVE21 POMT1 OTUD3 RCCD1 ING5 ZNF558 PHF6 CLK2 TBC1D31 SLC20A1 DENND3 NTRK1 RSKR UGGT2 PARP15 RBM25 HNRNPA3 MPV17 BBS10 CENATAC TRIM3 ITPRID2 ZNF326 SYTL1 MIB2 PGS1 CPNE7 MARS2 DDX60L REC8 ARGLU1 FCHSD1 DELE1 DDX39B SPATA20 ZNF714 FOXRED1 CREBZF IQGAP3 MED7 RBM41 ERFE SLC25A37 WDR35 NUP42 COL4A5 GATD1 NT5C2 ANKRD26 POLG2 MIGA2 KLHL9 RYR3 PCF11 TERT TPM2 RUFY2 R3HDM2 TNFRSF25 RBM5 ZBED5 ASAP2 DDX51 L3MBTL1 MIIP ITGB3BP MYO15B EZH1 ZNF529 SUCNR1 TTC14 SPG7 PTH2R WDR27 NUFIP2 BTAF1 PXK ILKAP DIP2A ZFTRAF1 LUC7L3 CD69 ACCS TRMT1 MATCAP1 RBM39 DNAAF9 ABO FANCD2 ICAM5 KNTC1 KHDC4 SH3YL1 PIF1 RABGGTB DYNLT5 ZFYVE27 ATG4B TYK2 OGA DPY19L2 PABPC1L FASTKD1 CMYA5 PPWD1 HNRNPA2B1 EPM2AIP1 LGALS9 CRADD ORMDL1 LIF NUP62CL ANKLE1 ZNF302 ATM ARHGEF1 NXF3 LTO1 TRA2A TBC1D8B CCDC125 ALG13 LIMD2 ZBTB26 NBPF8 FAM219B SRSF3 EML2 FANCL RSRP1 DHPS ERVK3-1 CIRBP ECHDC2 ZNF224 IFT80 SRP19 PIGL TCEA2 TP53INP1 ZNF780B STK36 ZDHHC23 CDK10 DCAF8 LRRC45 YJEFN3 ATG16L1 ZBTB1 WSB1 PCNX1 LSM8 PUS7L LRP8 SNX15 KIFC2 CERS5 ZNF736 ENOSF1 ANKRD36 PLCB2 HOOK1 ADM5 HSPA6 CEP192 FUBP1 FYRD1 HP1BP3 RGS18 ENGASE HDC MRPS25 TENM1 HSF4 HAUS3 DDX17 CRLS1 VPS13A ODR4 EIF2B5 AMY2B ZNF587 KAT2A CPNE1 RNF19A IZUMO1 GRIPAP1 HAUS5 DDX42 PDCD6 SRSF7 CSTF3 FAN1 ZNF117 TSEN15 ZFC3H1 METTL17 PPP2R3B CALCOCO1 ZSCAN30 ZNF257 USP45 ZBTB37 ADAMTS14 WDR75 DHRS1 TTC17 ZC3H7A HMGN1 CFAP251 PHYKPL WBP1 NAPB ZNF789 ZNF248 KYAT3 GTPBP2 ABCC5 ZNF431 KLC1 STC2 PHF10 LUC7L ABHD16A INTS6L DNHD1 IFI44 CEP295 HYCC1 CHD5 MON2 TRIM37 MYSM1 ZNF83 ERV3-1 UPF3A ZNF550 DNASE1 PLPP5 UBE2G2 ODF2L ZNF121 IRF9 PTCD3 U2AF2 RPL36A UTY LEPROT SS18L1 DCUN1D4 ZNF706 HMBOX1 ZNF226 MAN2A2 ZNF528 PCMTD1 IDH1 RECQL5 RGL2 AOC2 SOS1 CEP95 DDX3Y MAT2A MPIG6B MAN2C1 CR1L TTC19 STXBP2 NUP107 RIMKLB TIA1 NEIL1 VEGFA NAA40 NFAT5 ALG6 C9orf72 PABPN1 GABBR1 WDR6 COPS5 BTNL9 ANKDD1B CCDC61 CFAP161 RASSF1 TRPM4 PI15 TGOLN2 ITGAV STRIP2 EIF4A1 NPIPA1 LAMA3 PLXNB3 MLLT6 ANKRD36C P2RY1 TAF1C TRIM52 WDR62 MS4A4E TPCN2 C20orf96 FAM199X ENPP3 GMPPB EIF4A2 PRPF38B SRSF2 WDR59 GET4 EREG LYPLAL1 TASOR2 PIEZO1 CUL9 PSMG4 ZGPAT GPCPD1 TTLL3 APAF1 SIRAL2 ZMIZ2 ZNF711 NPHP3 CCDC57 SH3BP2 RECQL FBXL5 ZNF419 CENPT PNN INPPL1 SMG9 MFSD8 RPAIN PGGHG FNBP4 WDFY2 SUGP2 PNISR TUBGCP6 LINS1 DDIAS ACYP1 NDUFAF7 FANCA ARHGAP4 ADCY6 IP6K2 CDC16 NEB SLC25A27 ZNF830 HNRNPDL UBXN4 MRS2 FCSK CSAD GSDMB CFAP70 ZNF621 EMC2 IL18BP AGER DPM1 QTRT1 SRSF10 EML3 PTBP2 IL1RAP NPIPA5 ZNF512B OSBPL7 DPY19L4 TMEM167A GPALPP1 CCDC14 ATR RAD17 MITD1 ZNF841 NFATC2IP NCBP2 GCC2 ATG16L2 TOP3B GCNA

Column: 42003_2024_6090_MOESM4_ESM.xlsx-Module_10-ensembl_ID; 42003_2024_6090_MOESM4_ESM.xlsx-Module_10-Gene_Name
Genes (37): PECAM1 CD84 SPI1 RASGRP2 TMC8 PIK3R6 ATP8B4 ADGRG3 AFF2 GFI1 DOCK2 LAIR1 CD300A RAB3D MYO1F MRC2 PRTN3 PLEK RASSF2 ADGRG5 CD300LF ATP2B4 HSH2D ITGB2 SIGLEC12 CYBB RAB37 VSIR ITGAL PNKD FAT3 CYTIP CEBPA GMFG G6PC3 CD38 SERPINB1

Column: 42003_2024_6090_MOESM4_ESM.xlsx-Module_11-ensembl_ID; 42003_2024_6090_MOESM4_ESM.xlsx-Module_11-Gene_Name
Genes (67): GDF11 PTPN6 ZMIZ1 SIGLEC6 ARHGAP30 IL1B OLFM1 PTPRC UBASH3B CORO1A CST7 PTGER3 FARSA IL2RA WIPF1 SLC38A5 STOM FST CCND3 RASSF5 VAV1 MFNG TIMP3 RAC2 NOCT MEF2C EBNA1BP2 PLCH1 IL9R STING1 MYO1G MACF1 CELF2 SLC43A3 TMBIM4 RAB8A FSCN1 ANPEP NR1D1 PIK3C2B FNDC3B SMIM3 RBM28 VEPH1 BTK FCER1A NAA38 TESPA1 RUNX1 JADE2 CD44 ARHGDIB SLC12A6 FMNL1 LAT2 GRK2 ASAH1 UNC13D NDUFA13 TIE1 ATP2A3 ETV6 INPP5D PIEZO2 NPR3 BCL2 CD82

Column: 42003_2024_6090_MOESM4_ESM.xlsx-Module_12-ensembl_ID; 42003_2024_6090_MOESM4_ESM.xlsx-Module_12-Gene_Name
Genes (75): ANKRD18B ARHGAP25 ELL2 STAG1 PHTF1 RPF2 CTSS IL16 SGK1 SH3TC2 ZNF593 SPTSSA APC2 CCL28 ANKRD1 RALGPS2 SH3BGRL TNNT2 YIPF2 S1PR3 CHCHD6 TENT4A CPA3 TADA1 ETV4 RPIA CCNYL1 CCDC59 SMG6 TSC2 ACSM3 TDRKH TRIM32 EAPP LRRTM1 HSF2 CHURC1 FRMD5 TSC22D4 C17orf100 MYH6 DUSP4 RAP1GAP2 STN1 RCAN3 RAB5C MARVELD2 ITGA1 RPS10 PCDHB5 SUMO3 DKK3 LMCD1 SMUG1 ZNF404 MOB2 SLC25A24 XXYLT1 TNRC6C RNF20 FOS HSPB7 SYMPK ACTC1 TNFAIP3 USP27X TTN SPATS2 MYL7 TMEM156 PLCG1 MPND BLOC1S1 ARPC1A PFDN5

Column: 42003_2024_6090_MOESM6_ESM.xlsx-WT_vs_LSD1i-GeneName
Genes (986): OXA1L PRKAR2B MBD4 STMN1 MT-CO1 H1-10 FAM110A MYL4 APRT FLNA IFITM3 RPS6 RAB8A MFNG TBCA NDUFA2 COTL1 ADSS2 HMGB2 ADRA2A LSS KIFAP3 VAMP8 NDUFA3 MRPS24 PYURF GAMT RPL41 MESD LMNA DCLRE1A TLE5 BRD2 ARHGAP21 EIF3M ANKRD9 MT-ATP8 EEF1A1 FDPS LYZ SPCS2 TFAM RIT1 TRIM27 ATP1B1 OSER1 TPM1 ARPC5 TTC14 CYBA RBPMS2 HINT1 NEK6 H3-3A YWHAH RESF1 LCP2 SKIL MRPS21 NT5C3A DRAP1 MPZL3 CXXC5 WASHC3 APEX1 HNRNPA0 STING1 GPX4 HSPB1 HBD GTF2B ACAA2 KTN1 TMEM256 PFDN4 TRIM58 KDR CHURC1 FSCN1 CLCN4 EEF2 SLC50A1 CD151 MANF MRPL33 RPL30 PROCR FLI1 BLVRB KHDRBS1 ATP5F1E SLC25A5 CCND3 CMTM5 BTF3 EIF4H PARK7 ICAM2 EIF3E PTPN12 CHD2 GLUL ACTB SF3B1 TPST2 PRR13 ZBED11 BEX3 BTG2 TIMP1 LMAN1 PF4V1 COX16 SELENOT SNX5 GTF2A2 PDLIM7 ID3 DUSP23 HMGCL SEC11C LGALSL UBE2E3 SPINT2 QPRT C19orf53 DOCK2 BSG ISCA1 VASH1 ZNF277 NIFK RPS14 NOP53 ALDH1A1 AKR7A2 HMGCS1 TNFRSF1A HLTF RHOG PKN1 VAV3 VAT1 INPP5D DAZAP2 NAA10 PDZK1IP1 EBP HMGB1 RPSA SYAP1 PPBP RPL28 PELO MSI2 BAX RHAG SH2D2A MBOAT2 ITGB3 PCBP1 CMAS EIF3H TMEM223 LGALS1 PSD3 PET100 HACD1 EIF3F ARHGDIB REEP5 PSMC1 RAP1B LDLR DNM2 SAT2 LTBP1 BNIP3L PRKDC UBE2F PLIN2 UPP1 H2AC6 PPIB CDK5RAP2 RBM38 PRMT2IP RPL37A SERPINE2 XPNPEP1 ST6GAL1 CDKN2D ENC1 CTNNA1 HBA2 SPDYC RGS18 RAMP2 TUBB1 PDE5A TBXAS1 SYF2 CALM1 SH3BP5 ENSA P2RX1 LAPTM5 DAPK1 TUT4 FASN NUB1 CITED2 SMYD3 SSBP3 UQCR10 IDS FAR2 CARHSP1 MT-ND4L DMTN CHCHD5 SDF2L1 DBI CKB MBIP SUCNR1 NECAB3 MFSD1 GAD1 JAK1 EIF4G2 H1-2 CALD1 ELK1 CTTNBP2 C19orf33 RSU1 EPB41 USF2 PDIA6 EIF1AY TRIM44 PYCR2 GLRX METTL9 SDCCAG8 SMIM26 NDUFS5 GRN CTTN TGIF1 ACTN1 DNAJB11 BCL2L1 SYPL1 TMED3 MCUR1 RPS27L GUCY1B1 RHOBTB3 BMP2K NME1 CNIH1 CD55 TAOK3 NDUFA12 HSPA5 MYL12A HIGD2A GP1BB LARP1 CLTA SSR3 HGD PSMA6 SMIM1 IFITM2 LRP12 RPL37 RPLP1 STX11 DCXR PMP22 POLR1D CARD8 ATP6AP1 SEC61G CTSD SPTBN1 CD109 AGPAT2 RPAIN PCSK6 CD82 OST4 HMGN1 SEPTIN11 TNFSF13B ITGA2B DSTN PRDX6 RPS8 IQGAP1 ANXA5 NDUFB8 LAPTM4B RPL23A NXF3 ACTG1 STX3 SPTAN1 TUBA4A ABHD16A EIF3G HCST HERPUD1 GLA BTG1 UBXN1 MLEC MAPRE2 AKAP12 GDF15 MRPL52 ABHD17A TUBB VIM NDUFB1 NCOA7 TBPL1 ITGA9 GOLIM4 STARD4 SLC25A37 LYAR CXCL5 MYBL2 MAX RASGRP2 IGBP1 KIF5B PI16 S100A13 STK17A ZFP36L1 CASP3 GMFG PFDN2 UBL4A CLU TRAPPC2L EVA1B MCFD2 RUFY1 LUZP1 TMA7 TKT SMOX CTDSPL PRDX4 CD47 RPL39 RRM2 EDEM2 DGKI CLEC11A CALR ATP2C1 TPT1 LMO4 HSPE1 TMEM126B CYB5R3 GCLM SCML1 RNF130 TMPO ARL3 NTAN1 RNASE1 CD53 SLC39A3 GP1BA IRF2BP2 SLC25A6 ANXA11 TBCD SWI5 GOLGA2 TAF15 DNAJC15 UBE2M CDC42SE1 ENDOD1 GGH ATP5ME SNX3 ZNF581 PCLAF BRK1 PLA2G12A PLEK BMP6 RPS28 GFI1B FOXN3 GALC RTN4 RPS19 LSM2 KRT18 CTSC PPIF SELP SIAH2 CCNI LAGE3 MICAL2 CCL5 GATA2 PNRC2 RPS15A ATP6V0A2 PDGFRA COX6B1 SMIM3 DNAJC3 ARHGDIA ANO6 TMEM50A C1orf56 YPEL3 IGFBP2 VAMP5 RAB27B IFT25 CFAP210 MTMR14 ASAH1 LCP1 SETX TP53BP2 RPAP2 CHPF HLA-A GADD45A FCER1G COX7C CD69 ASCC2 PRKAR1A NOP10 TLNRD1 MYG1 SFPQ KDELR1 DNAJB6 LRRC59 PTPRC MMD PDCD10 ATP5MC2 CCDC28B TMEM219 PNRC1 YWHAZ ERBIN RDH11 TERF2IP COXFA4 DEK HLA-E MACF1 CALM2 GSTP1 MPC2 MRPL9 CPOX LY6G6F MYL12B PYCARD NIPSNAP3A RASSF3 CTNNBL1 TMEM40 THUMPD2 AP2M1 NUCB2 HSPD1 MYCT1 ACTR3 DECR1 VDAC1 CSTB MRFAP1 NAP1L1 CFLAR HPSE NPC2 FAM162A FOXP1 MDFIC PABPC1 TM7SF2 IFIT3 SELENOK KDELR2 SNX2 NDUFB4 ATRX RPS21 ACAD8 MRPL54 RPL31 RPL32 RPS27 TMSB10 AKR1B1 PJA2 DOK2 NACA RABGAP1L LEPROTL1 IFT57 P2RY1 LYPLA1 NDUFA13 TGFBR2 JPT1 SELENOH PDCD2 H3C10 PPIC SEPTIN7 NRGN CCDC107 SSU72 STAT5A LTC4S CD58 NOSTRIN RPS20 SSH1 PRRC2C NONO CD68 DUSP1 SVIP IRX3 ACAT2 MAP4K4 RPP25 LXN ARL4D DIAPH1 CTSZ CD9 TLK1 ADD3 JUND RNF7 G3BP2 RBMX ARPC1B FADS1 MYDGF MTCH1 CELF2 ID2 RSAD2 CALM3 ITGB1 ATP5MC3 LZIC FRMD4B KPNA2 PIK3CB TREML1 GJA4 SEPHS2 PTCRA EMP3 HSP90AA1 FADS2 GNAI2 SEC14L1 EMD LIMS1 SLC2A3 MSMO1 PADI4 MYC CCT2 PDGFB ARL6IP4 HEXA CAST P4HB VASP HMGCR TLN1 CMPK2 KLHDC2 ERP44 CD63 DAPP1 ZFYVE21 VCL NUDT1 HBA1 TSC22D1 SPI1 GRAP2 RPS3A DCAF8 TANK F2RL2 PLP2 GFOD1 NINJ2 TRAPPC6A CYLD RPS25 UBE2C FCGRT CSNK1G2 MAN2A1 STOM ZNF672 SAXO6 TM4SF1 STAB1 SC5D CYCS NSMCE1 SBDS TCEAL4 GTF2I HSD17B11 PHACTR1 SSX2IP COMMD6 CTSB STXBP6 FKBP1A GP6 TMSB4X LYST CTBP2 PLK2 ADI1 LYN FYB1 MTHFD2 PSMD11 G6PD ZYX PAK2 SRGN SYTL4 RPS2 ETFA DAAM1 CD99 UROD RCC2 IFI27L2 PDS5A C1GALT1 NSA2 CMTM6 EIF3L LY6G6D RWDD1 TAGLN2 GMPR F2R TST PPP1CC IFIT1 FAH RRP1B RPL18A SLC35F6 SORBS1 RPS16 MMRN1 CLIC1 ABRAXAS1 ARID5B DCAF7 APLP2 ANAPC16 NINJ1 ABCC4 SAV1 GSTM3 SOX4 RNF10 DAG1 RPS15 ARIH1 ETS1 SCAMP2 LIPH PPP1R14B RGCC KLHL6 PKHD1L1 RNF144A RPL35A TAPBP PTTG1IP PPFIBP1 UBE2N ZNHIT3 SERPINI1 GSTO1 MXD1 CD164 DNAJC8 HNRNPA1 DHX29 S100A11 MIS18BP1 EGFL7 RPS29 PIN4 RFESD CAMK1 RIOK3 COPS9 BAMBI EAPP GNG11 ST13 XYLT2 RPS4Y1 SAMSN1 CLNS1A IRF7 COMMD2 SEPTIN9 SLC44A1 PDIA3 MAFG CXCL8 IDI1 PFN1 CLDN10 CCNG1 CDC123 FGFR1OP2 IFI27 BPTF TRIR RPL23 FAXDC2 RTRAF DLK1 GPR183 PELI2 SQSTM1 LIMD2 OSBPL8 CRIPT VDAC3 ROMO1 DCPH1 HBQ1 SSR4 UBE2B MYO1D PDLIM1 UCP2 ODC1 CLSPN MFSD12 BCAP29 ELK3 CYP51A1 PPP1R12A LRRC58 HBG1 MRPS12 CD34 SUMO2 MYL6 LAT GATA1 NDUFA6 PBX1 RAP2B CTNNBIP1 PPA1 DDIT3 PSMG2 KCNK6 FAM107B MID1IP1 RAMP1 TOMM5 TRIM38 EZR FOS RAB32 TALDO1 TRMT112 THBS1 RAB11A PRDX5 OAZ1 CKLF CARD19 UQCRH SQLE RNPS1 BRMS1 VWA5A MTA3 SLBP MVB12A ZMAT3 RPL36A POLR2I IFNAR1 MGST3 OTUD5 SUPT4H1 UQCRB LRRC75A TAF1D GSTK1 PRDX1 STXBP2 G3BP1 SH3BGRL2 HBZ MAGED2 NFKBIA CTNNB1 RPL38 ADD1 CD81 RPL12 ERG28 BRI3 S100A10 TNFSF10 PTMS ZMAT5 CD44 RSL24D1 PIP4P2 ELMO1 RPL13A PCBP2 COX5A CCM2 NID1 VKORC1L1 EHD3 RACK1 UBE2D2 GDI2 SOD2 MPST MAP1B TES NAA38 EGLN3 RPLP2 GJA5 CACYBP PTPRJ APBB1IP LAMTOR5 RBIS PGP KLHDC8B RPL26 COA3 MXD4 MVD MAPK13 IFI6 PF4 UBE2R2 COPRS CENPV PKM ZNF580 RPL36 TMBIM6 SAT1 TSN EMC3 HDC TIMP3 PDGFC HSP90B1 TRAPPC5 F13A1 LASP1NB ETV6 CD24 FHL2 ILK CA2 SPARC S100A4 CNBP SAE1 RPS24 HHEX AKR1A1 FAM117A TP53INP1 TRIM8 IK NDUFAF3 SLC10A3 ARPC4 IFI27L1 PDIA5 RPL34 GABARAP PPP1R18 MPP1 GP9 NUDT5 CCDC71L CLEC1B ERGIC1 EIF1B ALDH9A1 AK1 BCL10 RER1 PNP RPS3 SH3GLB1 BST2 APOC1 IMP3 METAP2 TSPAN32 RPS13 MARCHF2 PLXDC2 ACRBP MRPL10 AKAP13 WHR1 RPL9 NRDC SH3BGRL3 SNCA GPS2 TMEM123 VCF1 EIF2S3 KLHL24 HACD4 ARMCX6 PDCD5 HBG2 WSB2 RPS19BP1 MGST1 CXCL3 IFI16 FERMT3 PCMT1 TSC22D3 ARHGAP18 PSMA2 SPCS3 NAGK RPL13 INSIG1 H1-0 CALU DYNLT3 RAB11B TMEM258
